Paper: PMC11144811
Source: Rummagene, which extracts columns of genes from supplementary tables. Genes are given as human symbols even where the study used another organism, and not in the table's order.

Column: main.nxml-Table_1-Markers
Genes (10): CD163, CD4, CD68, CD8A, FOXP3, HAVCR2, LAG3, LCK, P2RY12, TMEM119
